Paper: PMC9821659
Gene lists read by software from the paper's tables and supplementary files (Rummagene). Names were converted to human gene symbols, whatever the organism studied; row order is not kept.

Column: jcm-12-00113.nxml--Gene
Caption: the independent experiments. The primer sequences used in the real-time PCR are summarized in **Table 1**  The sequences of the primers used in PCRGAPDHALPRunx2DSPPDMP1METTL3METTL14IGF2BP1IGF2BP2IGF2BP3ALKBH5HNRNPA2B1FTOYTHDC1YTHDF1FMR1HNRNPCWTAPlncSNHG7
Genes (16): ALKBH5 DMP1 DSPP FMR1 FTO GAPDH HNRNPA2B1 HNRNPC IGF2BP1 IGF2BP2 IGF2BP3 METTL14 METTL3 WTAP YTHDC1 YTHDF1
